Paper: PMC12142937
Gene lists read by software from the paper's tables and supplementary files (Rummagene). Names were converted to human gene symbols, whatever the organism studied; row order is not kept.

Column: 12951_2025_3518_MOESM1_ESM.docx-4-Genes; 12951_2025_3518_MOESM1_ESM.docx-5-Genes
Genes (13): ABHD5, B3GNT5, CD9, CREG1, DICER1, ELL2, GNPDA1, LYSET, PGD, RNF13, SLIRP, TFRC, WIPI1
